Paper: PMC5595433 (part 1 of 4)
Source: Rummagene, which extracts columns of genes from supplementary tables. Genes are given as human symbols even where the study used another organism, and not in the table's order.

Column: elife-27450-supp2.xlsx-SF2A_genes-Genes_shared_by_Tammar_and_Mouse
Caption: and human (GSE56524) placenta transcriptomes. We found 3894 transcripts shared by all three species (**Supplementary file 2**)  Genes shared by the tammar, term mouse, and term human placentasExcel file containing all genes shared and uniquely expressed in the placenta of the marsupial, tammar wallaby, and eutherians, mouse and human.DOI: http://dx.doi.org/10.7554/eLife.27450.013
Genes (380): AAMDC, ABCC6, ABHD16A, ABRACL, ADAMTS10, ADAP1, ADGRA2, ADGRA3, ADGRG1, ADGRL1, ADGRL2, AFP, AGRP, ALDH1L1, AMBP, AMN, ANKRD2, ANTKMT, ANXA8, AP5S1, APLP1, APMAP, APOA1, APOA2, APOA4, APOA5, APOC3, ARHGAP35, ASCL2, AUNIP, B4GALNT1, B4GAT1, B9D1, BAG6, BAIAP2L2, BBIP1, BHMT, BOLA2, BORCS7, BRAT1, BRK1, CALML3, CAMSAP3, CCAR2, CCDC174, CCM2L, CDC42EP5, CDX2, CEP41, CERS2, CERS4, CERS6, CFAP20, CFAP36, CHMP3, CHP1, CHST13, CHTOP, CIDEC, CMC4, COA3, COA4, COA7, COL26A1, COL9A2, COLGALT1, COPG1, COPRS, COX6B2, CPED1, CPQ, CPTP, CRACR2B, CREB3L3, CRYBB2, CTIF, CTXN1, CYB561A3, CYBA, CYSTM1, DBP, DDX39B, DENND6A, DENND6B, DMTN, DNAAF2, DNASE1L2, DNLZ, DOHH, DPEP1, DUSP2, DXO, EFCAB14, EIF3C, ELP6, EMC1, EMC3, EMC4, EMC7, EMC8, EMC9, ENDOV, ENKD1, ENTPD2, ENTPD8, EPS8L3, ERICH4, ESM1, EVA1B, EVA1C, EXOC3L2, F2, FABP1, FADS6, FAM171A2, FAM204A, FAM219B, FAM222B, FBP2, FBXW9, FNDC4, FOXA2, FOXJ1, FTCD, GALK1, GATB, GCFC2, GCGR, GEMIN2, GJB1, GLMP, GLYAT, GP1BB, GPD1, GPSM1, GTPBP6, GUCA2B, GUCD1, H2AC25, HAAO, HACD2, HAMP, HES6, HGD, HGH1, HMCES, HNRNPDL, HOXC8, HP, HPCA, HPX, HYPK, IBA57, ICAM4, IDNK, IFT22, IHH, INKA1, INTS14, ITGA8, ITIH3, ITPKA, JADE1, KANSL1, KANSL1L, KANSL2, KANSL3, KAT6A, KAT7, KAZN, KDF1, KLC3, KLF1, KMT2B, KMT2C, KMT2E, LACC1, LAMTOR1, LGALS2, LIPC, LRRC24, LRRC51, LRRN4, LTC4S, LURAP1L, LYL1, LYSET, LYSMD2, LYSMD4, MALSU1, MAPK12, MAPK8IP1, MCMBP, METRN, MFSD12, MFSD2B, MICOS10, MICU1, MICU2, MIDEAS, MIEF1, MIEF2, MIEN1, MIMS2, MISP, MLXIPL, MOB1B, MOB3C, MOGAT2, MPC1, MPLKIP, MRC1, MRGBP, MRPL57, MTERF2, MTERF3, MTERF4, MVB12A, MYL11, NAALADL1, NABP1, NATD1, NCBP3, NDUFAF5, NELFA, NELFCD, NELFE, NEMF, NHERF4, NIFK, NOCT, NRDE2, NREP, NRGN, NSRP1, NTHL1, NTMT1, NUDT8, OARD1, OSER1, OTC, P3H1, P3H4, PARD6A, PCNX4, PCSK4, PDZK1, PEX11G, PIMREG, PITHD1, PITX1, PLA2G12B, PLPP2, PLPP3, PLPP5, PNISR, POMGNT2, PPP1R18, PRADC1, PROSER1, PROSER2, PRR14L, PRRC2C, PRRX2, PRXL2A, PRXL2B, PSTPIP1, PTGDR2, PTP4A3, PTRH1, PXYLP1, PYM1, RAB3A, RABL6, RAC3, RAD51D, RASD2, RASL10A, RBSN, RFLNA, RGCC, RHBDL1, RHEBL1, RIN1, RITA1, RMDN3, RNF208, RSRP1, RTCA, RTCB, SAMD14, SARAF, SC5D, SCAF11, SCAF8, SCARF2, SDE2, SEC14L3, SELENOS, SERPINA10, SERPINF2, SFN, SFRP5, SIMC1, SLC22A2, SLC22A6, SLC22A8, SLC35D4, SLC35F6, SLC39A5, SLC51A, SLC52A2, SLC5A5, SLC7A3, SLC8B1, SLX1B, SMDT1, SMG9, SMIM20, SMN1, SNX32, SOAT2, SOWAHB, SPACA6, SPATA24, SPC24, SPRYD7, SPSB4, SPTSSA, STK26, STMN2, STRIP1, SYNE4, SYT8, SZRD1, SZT2, TAMM41, TANGO2, TCAIM, TDRP, TENM4, TEPSIN, THPO, TIMM10B, TIMM21, TMEM132E, TMEM160, TMEM237, TMEM243, TMEM248, TMEM258, TMEM263, TMEM59L, TMEM94, TNS2, TPGS1, TRAPPC11, TRMT10B, TSPAN32, TSR3, TUBB4B, TVP23A, U2SURP, UBALD1, UBALD2, UBE2S, UFL1, UPK3B, UQCC2, UQCC3, UTP25, UVSSA, VGF, VPS50, WBP1L, WDR83OS, WDR86, WFIKKN1, XXYLT1, YAE1

Column: elife-27450-supp2.xlsx-SF2A_genes-Genes_shared_by_tammar_and_human
Genes (456): ABCB1, ABHD15, ABLIM2, ABLIM3, ACAA1, ACAN, ACP3, ACTBL2, ACTN2, ADAM22, ADAMDEC1, ADAMTS14, ADAMTS5, ADAMTS8, ADAMTSL3, ADAMTSL4, ADCY3, ADCY5, ADORA2A, ALDH1A1, ALDH1L2, ALPK3, ANGPTL7, ANKH, ANKMY1, ANKRD33, ANO3, APOD, ARG1, ARG2, ARHGAP20, ARHGAP30, ARHGEF37, ARHGEF4, ARNT2, ARSJ, ASB14, ASB16, ASB5, ATG9B, ATP12A, ATP1B2, ATP1B4, ATP2A1, ATP8B3, AVIL, B3GAT2, BBS1, BCAS1, BCO2, BLTP1, BNIPL, BSN, C1QTNF3, C1QTNF5, C1QTNF9, C4BPB, CA12, CA2, CACNA1F, CACNA1I, CACNA1S, CACNB1, CADM3, CALCOCO2, CAMK2B, CARNS1, CASP10, CATSPERG, CC2D2B, CCDC83, CCL28, CCNP, CD163, CDK18, CELF3, CELSR1, CELSR2, CELSR3, CETP, CFAP144, CFD, CHAD, CHADL, CHD5, CHMP4A, CLCA2, CLDN8, CLDN9, CNNM1, CNTD1, CNTFR, CNTNAP2, COL17A1, COL5A3, COL8A1, CPA4, CPNE9, CPS1, CREG2, CSPG4, CSTA, CTNND2, CTRL, CTSW, CYB5R2, CYGB, CYP2J2, CYP2U1, CYP4B1, CYP51A1, DACH1, DEF6, DELE1, DENND11, DENND2D, DGKB, DHH, DISP2, DLGAP1, DMC1, DNAH3, DNASE2, DND1, DOK3, DPYD, DPYSL5, DRC8, DTHD1, EBF4, ECPAS, EDA, EDN1, EFCAB6, EGFL8, EGR1, EIF3J, EMILIN2, ENOSF1, ERN2, ESR1, ETV1, ETV4, F8, FAM177A1, FANK1, FAT2, FER1L5, FEZ1, FH, FIBIN, FILIP1, FOSB, FOXRED2, FTL, G6PD, GABRR2, GDF11, GDNF, GDPD3, GFRA2, GGCT, GIPC3, GLCCI1, GLT8D2, GNAT1, GNGT1, GP1BA, GPI, GPR17, GPR171, GPRIN1, GRIN3B, GRM6, GTF3C2, GYG2, HCST, HIGD1B, HLA-DMA, HM13, HRH2, HSD17B1, HSD17B14, HSD17B8, HSF5, HTRA4, HYAL3, IGFN1, IL11RA, IL4I1, IL4R, IQSEC2, IRAK3, IRF5, IRS1, ITGAE, ITGB1BP2, ITGB7, KANK4, KCNAB1, KCND1, KCNJ12, KCNJ14, KCNK4, KCNS1, KCTD1, KIAA0232, KIAA0319L, KIAA0513, KIAA0586, KIAA0753, KIAA1549, KIAA1755, KIF9, KLHDC7B, KLHDC9, KLHL3, KLHL35, KPNA5, LAMB4, LCTL, LDHAL6B, LDHD, LEAP2, LEF1, LHX4, LIN7A, LIN7B, LMOD1, LONRF2, LRRC36, LRRTM2, LY6G6C, LYPD3, MAGI2, MAMSTR, MAN1A1, MAP1A, MAP3K15, MAPT, MATCAP1, MBLAC2, ME3, MECOM, MEI1, MMP19, MMP24, MMP25, MMP7, MMP9, MORC1, MORN3, MSMP, MYBPH, MYH11, MYH7B, MYO15A, MYO16, MYOM1, MYOZ1, MYPOP, NAT14, NCCRP1, NECAB1, NEU3, NFIX, NHSL3, NKAPL, NLGN3, NODAL, NOXA1, NPAS3, NR1D1, NR1I3, NR2E1, NR2F1, NR4A1, NTRK2, NTRK3, NUDT17, OASL, OAZ3, ODAD4, OPN1SW, ORAI2, P2RX2, P2RX6, PALMD, PAQR6, PBLD, PCDH17, PCDH19, PCDHGC5, PCNX2, PDE4C, PDE6G, PDXP, PDZD4, PDZD7, PDZD9, PENK, PHACTR3, PHYHIP, PIP5KL1, PIPOX, PKD1L3, PKHD1, PKP1, PLA2G5, PLB1, PLIN1, PLIN4, PLXNA4, PM20D1, PMP2, PNMT, POU2F2, PPARA, PPFIA3, PPM1L, PRKCB, PRRT2, PRRT3, PRSS27, PRSS54, PTCH2, PTGER2, PTGFR, PTK6, PTPRN, PTPRZ1, QKI, RASEF, RASGEF1C, RASGRP1, RASL10B, RBFOX1, RBM23, RBP7, RELL2, RGN, RGS11, RIBC1, RIMKLA, RNLS, RSPO3, RYR2, S100A14, SAMD4A, SASH3, SCD, SCML2, SCN10A, SCN8A, SDCBP2, SEC31B, SEMA5A, SERPINB1, SFTPB, SGIP1, SGTB, SH2D3A, SHANK2, SHE, SIDT1, SLC15A1, SLC15A3, SLC16A2, SLC1A2, SLC24A3, SLC24A4, SLC26A3, SLC26A4, SLC2A10, SLC2A4RG, SLC2A6, SLC35E2B, SLC36A3, SLC37A2, SLC5A2, SLC7A4, SP6, SPAG4, SPATA2L, SPHKAP, SPIRE2, SPOCK2, SSC5D, ST6GAL2, STAC3, STK17A, STK36, STYXL1, SULT1A1, SUPT16H, SUPT4H1, SUSD5, SYBU, SYCP3, SYNC, SYNGR3, SYPL1, SYT12, SYTL5, TBC1D30, TDRD10, TFAP2A, TFAP2B, TIMM8A, TIPE2, TLL1, TM4SF18, TMEM131L, TMEM163, TMEM179B, TMEM213, TMEM223, TMEM91, TMEM92, TMLHE, TMOD4, TMPRSS13, TNFRSF25, TNFRSF8, TNFSF14, TP53BP2, TP53I13, TP53I3, TP53RK, TP63, TPRG1L, TRANK1, TRPM2, TRPV4, TSHR, TSKS, TSNAXIP1, TSPAN1, TSSK3, TTC7A, TTPA, TUBA8, TUBB, UBE2D4, UPRT, VAMP7, VIT, VPS13A, VSIG10L, WASHC4, WASHC5, WNT5B, WWC3, XIRP1, XPNPEP2, XRRA1

Column: elife-27450-supp2.xlsx-SF2A_genes-Genes_in_tammar_only
Genes (316): ABCG8, ACP4, ACR, ACTN3, ADAD1, ADCYAP1, ADGRA1, ADGRF3, AGMAT, AGO4, AGXT, AHSP, AKAP17A, ANKRD34B, ANKRD61, AQP12A, AQP5, ARL9, ART5, ASCL3, ASIP, ASMTL, ASPHD1, AWAT2, B4GALNT3, BARHL1, BBOF1, BEST2, BIRC7, BPIFB3, BRICD5, BRINP3, CA3, CALB2, CALML6, CAMK2N2, CARD11, CARMIL3, CATSPERH, CATSPERQ, CCDC106, CCL19, CCN5, CD164L2, CD207, CD40LG, CD79B, CDH16, CDX1, CEACAM16, CEMIP, CFAP119, CFAP73, CFAP77, CHGA, CHST8, CIB3, CIMAP1A, CLDND2, CLEC11A, CLEC18A, CNFN, CPA5, CPO, CRNN, CRTAC1, CSDC2, CSRP3, CTNNA3, CTRB1, CYP4F22, DDX39A, DHRSX, DLL3, DPF1, DRC11L, DRC5, DRGX, DUOXA2, EDN2, EFNA3, EMX1, ENPP6, EPX, ETV2, F9, FABP6, FAM110D, FAM163B, FAM180B, FAM227A, FAXDC2, FBXO24, FBXO39, FFAR1, FGF21, FGF23, FITM1, FNDC8, FOXN4, FOXP3, FOXS1, FRMD1, FSHR, GALNT16, GALR3, GAS2L2, GAST, GBX1, GCG, GCN1, GFRA3, GGN, GJC2, GLRA1, GNB3, GNG13, GNG8, GNMT, GOT1L1, GPT, GRM2, GRM4, GSC2, HAPLN4, HBE1, HENMT1, HES4, HOXA6, HOXC9, HTR6, ICAM5, IFITM5, IL12A, IL17C, IL23A, IL34, INSL5, JSRP1, KCNAB3, KCNG2, KCNH3, KCNH4, KCNJ11, KCNK7, KDM7A, KIAA0930, KLHL10, KLHL40, KLRG2, KMT5A, KMT5B, KRT82, LAG3, LAMP5, LDLRAD4, LENEP, LGALS7, LHB, LIM2, LINGO4, LMAN1L, LRRC3C, LRRC46, LRRC71, LRRC72, LRRC73, LSMEM2, LTB, LURAP1, LVRN, LYPD6B, MAST1, MATN4, MCCD1, MEIOC, MGAM2, MIOX, MLNR, MMP17, MMP21, MMP23B, MOGAT3, MOV10L1, MPP4, MTURN, MYL1, MYL5, MYLK2, NEU2, NEURL1, NOXO1, NRN1L, NT5C3A, NT5DC4, OC90, OR10Z1, OR5AS1, OTOP3, OTOR, OTOS, OTUD7A, OVOL3, OXT, PADI4, PCP2, PDE6B, PDIA2, PHOX2A, PLA2G1B, PLEKHN1, PLEKHS1, PLIN5, PLK5, PMEL, PNPLA5, PON1, PPP1R1A, PPP1R1B, PPP4R3A, PRLH, PRR33, PRR36, PRR7, PRSS21, PRSS57, PSPN, PTGER1, PTGIR, R3HDML, RAB26, RAX2, REEP2, REM1, RESF1, RETN, RIMBP3, RLBP1, RND1, RNF183, RPRM, RSPH6A, RSPH9, RTN4RL2, SBK2, SBSPON, SCGB1C1, SCN1B, SCN2A, SCNN1D, SCRT1, SCX, SDHAF3, SDR16C5, SDS, SEBOX, SERPINB12, SFTPD, SH3RF2, SHD, SHH, SLC13A2, SLC1A7, SLC22A1, SLC22A7, SLC30A3, SLC39A2, SLC45A2, SLC71A1, SNCB, SNX31, SOX10, SPATA25, SPEF1, SPIB, SRPRA, SUGCT, SULT4A1, SUN5, SUPT20H, SV2C, SYNGR4, SYTL1, TAS1R3, TBC1D10C, TBX6, TCAP, TENM2, TGM5, THEMIS2, TLDC2, TMEM145, TMEM150B, TMEM151A, TMEM171, TMEM178A, TMEM190, TNF, TNNC2, TOMM20L, TP73, TREH, TREX2, TSNARE1, TTC9B, TTLL13, TTLL9, UGT8, UTP4, VAX2, VPS37D, VWA7, WDR97, WFDC5, WNT10A, WNT9A

Column: elife-27450-supp3.xlsx-Figure_5A_Gene_Lists-Genes_in_WallabyPlacenta_and_EutherianPlacen_and_Mouse_mg; elife-27450-supp3.xlsx-Figure_5A_Gene_Lists-WallabyPlacenta_and_EutherianPlacen_and_Mouse_mg
Caption: ontology of genes in overlapping categories is highlighted. Genes listed for each category in **Supplementary file 3**  Genes and GO terms for organ expression comparisonsExcel file containing (1) All genes shared and uniquely expressed between tammar placenta, eutherian placenta, tammar mammary gland, and mouse mammary gland (analyzed categories highlighted) (2) Genes analyzed from placenta to liver and placenta to testis comparisons (3) GO terms for genes shared between tammar placenta, eutherian placenta, and tammar mammary gland (4) GO terms for genes shared between tammar placenta, eutherian placenta, and tammar liver (5) GO terms for genes shared between tammar placenta, eutherian placenta, and tammar testis (6) GO terms for genes shared only by eutherian placenta and tammar mammary gland (7) GO terms for genes shared only by eutherian placenta and tammar liver (8) GO terms for genes shared only by eutherian placenta and tammar testis. GO terms discussed in the manuscript are highlighted in yellow.DOI: http://dx.doi.org/10.7554/eLife.27450.014
Genes (695): ABAT, ABCC10, ABCD4, ABCF2, ABHD10, ABHD14B, ABHD6, ABI3, ACBD5, ACER3, ACO2, ACOT9, ACP5, ACTR8, ACVRL1, ADA, ADAMTSL5, AEN, AFAP1L1, AGBL5, AIFM2, AIFM3, AKIRIN1, ALG1, ALG5, ALKBH2, ALKBH4, ANKRD13B, ANO9, AP1G2, AP1S2, AP2A1, AP2B1, AP3M2, AP4M1, APH1B, APRT, AQP3, ARFGAP3, ARHGAP18, ARHGDIB, ARHGEF3, ARHGEF6, ARID3B, ARL16, ARPC2, ARRDC1, ARSA, ASH1L, ASL, ASS1, ATAD2B, ATG13, ATP13A3, ATP5MK, ATP6V1D, ATP6V1E1, ATXN10, AURKAIP1, AZI2, B4GALT2, BCAP31, BCL7A, BCR, BIRC5, BLOC1S2, C1QTNF1, C1QTNF6, CALCOCO1, CALR, CALU, CASC3, CASTOR1, CAV1, CCDC107, CCDC47, CCDC59, CCNE1, CCNE2, CCNJL, CCNL1, CCNL2, CCT4, CCZ1, CD34, CD63, CDC25A, CDCA8, CDCP1, CDH3, CDH5, CDK12, CDK20, CDK5, CDK6, CDKN2D, CENPM, CETN3, CFL2, CFLAR, CHCHD4, CHD3, CHERP, CHMP6, CLCC1, CLCF1, CLDN15, CLDND1, CLN3, CLN5, CLPB, CLPTM1, CMPK1, CMTM7, CNNM2, CNOT3, CNTROB, COG8, COL1A2, COMMD10, COPE, COQ9, COX18, CRABP2, CRTC3, CRY1, CRYBG2, CSGALNACT1, CSGALNACT2, CTDSP1, CTSB, CTSK, CTSZ, CYB561, CYB5A, CYP27A1, CYRIA, DAGLB, DALRD3, DCAF7, DCLRE1B, DCTN3, DDA1, DDR1, DDX18, DDX20, DDX23, DDX42, DDX56, DEGS1, DERL1, DHRS13, DIABLO, DIXDC1, DLG3, DLG4, DLST, DNAJB11, DNAJB9, DNAJC21, DPP3, DSG2, DSTYK, DUS3L, DUSP1, DUSP7, E2F1, ECE2, EEF2K, EEFSEC, EEIG1, EFNB3, EFS, EIF2A, EIF2AK4, EIF2B1, EIF2B4, EIF4A3, EIF4G2, ELF1, ELMO2, EMG1, ENAH, EPHB4, ERCC4, ERI2, ERLIN2, ESRP2, ETV6, EXOSC2, EXTL1, EZH1, F2RL1, FAAH, FADS2, FAIM, FAM110A, FAM3A, FAM53C, FBLIM1, FBRSL1, FBXL6, FBXW8, FEM1B, FGF1, FKBP10, FKBPL, FLCN, FNBP4, FOXRED1, FXYD6, FZD5, FZD6, GANC, GDF15, GDI2, GDPD1, GET1, GFUS, GIMAP6, GIPC2, GJB3, GLB1, GLRX, GLUL, GM2A, GMEB1, GMPR2, GNG12, GNL2, GOLGA3, GPANK1, GPC4, GPR155, GPT2, GRB7, GRN, GRPEL1, GSR, GSTO1, H6PD, HACL1, HADHA, HAUS2, HDAC6, HEPH, HERPUD2, HIRA, HMGB2, HMGCR, HNRNPL, HPS1, HSPA1A, HSPA4L, HSPA5, ID2, IDE, IER5L, IFT56, IGFBP4, IGFBP7, IGSF9, IL17RC, ING1, ING4, INO80B, INPP5K, INTS4, IQSEC1, IRF2, IRF6, ISCA2, ITIH5, ITM2A, ITM2C, ITPRID2, JMJD4, KCP, KDM2A, KHK, KHSRP, KIF20A, KLF10, KLHDC1, KLHL15, KLHL18, KPNA4, KRT18, KRT19, KRT8, LAMB3, LAPTM4A, LDLRAD3, LEO1, LEPROT, LGALS3, LHFPL2, LIPE, LIPH, LITAF, LPAR1, LPCAT4, LRP1, LRPAP1, LSR, LXN, LYPLAL1, LYRM2, MAD2L1, MAD2L1BP, MAOB, MAP3K4, MAP9, MARVELD2, MCCC1, MCFD2, MCRS1, MDFI, MED9, MEGF8, MELTF, MEN1, METTL14, METTL9, MFAP2, MFSD8, MIDN, MIER2, MINPP1, MKKS, MLEC, MLH1, MLLT11, MMP14, MPZL2, MRM1, MRPL21, MRPL47, MRPL50, MRPL58, MRPS18C, MRPS34, MTMR4, MVK, MXD1, MXRA8, MYCBP, MYD88, MYH14, MYH9, MYL4, MYL6B, N4BP3, NAA20, NAA25, NACC1, NAGPA, NCOA4, NCOA5, NCS1, NDUFB10, NDUFS1, NECAP2, NETO2, NFRKB, NIBAN2, NICN1, NIF3L1, NIP7, NKIRAS2, NLRX1, NMI, NOL8, NPC2, NRARP, NRAS, NSD3, NUDCD2, NUDCD3, NUDT12, NXT2, OGFR, OLFML3, OSBP2, OSBPL3, OSBPL7, OSGIN2, OVCA2, P4HB, PACC1, PAQR4, PAQR8, PATL1, PAWR, PCF11, PCGF1, PCGF6, PCYOX1L, PDCD6IP, PDXDC1, PEAK1, PEX11A, PEX19, PGPEP1, PHB2, PHETA2, PHF14, PHF23, PIGH, PIGL, PIP5K1A, PITPNB, PKN1, PLEKHO2, PLOD1, PLXNA2, PNP, PNPLA2, POLG, POLL, POLR1A, POLR1C, POLR3E, POLR3GL, POM121, PORCN, PPCDC, PPCS, PPIH, PPIP5K1, PPP2R3C, PPTC7, PRCC, PRCP, PRODH, PRPF3, PRRG4, PRSS35, PRSS8, PRUNE1, PRX, PSMB9, PSMC1, PSMD14, PSMD2, PSPH, PTGS2, PTPN11, PTPN6, PTPRF, PXK, QPCTL, R3HDM2, RAB11B, RAB21, RAB2B, RABGEF1, RACK1, RAD23B, RAD50, RAD54L2, RARS1, RASAL1, RASIP1, RBM39, RCN2, RDH11, RDH13, RDM1, REEP4, RER1, RFC5, RGL2, RHOD, RHOV, RICTOR, RILPL2, RINT1, RNASEK, RND2, RNF10, RNF11, RNF19B, RNF2, RNF40, RNF41, RNF5, RPAP2, RPL23, RPL35A, RPL4, RPP14, RPS20, RPS6KA1, RPS6KA4, RPUSD3, RPUSD4, RRP1B, RWDD2B, SACK1H, SARNP, SCNN1B, SDAD1, SDC3, SEMA4B, SERINC3, SERPINE1, SETD1B, SF3B2, SF3B4, SGSH, SH3BP1, SHF, SHLD2, SHOC2, SIL1, SKIC8, SLBP, SLC25A10, SLC25A13, SLC25A19, SLC25A22, SLC25A3, SLC29A2, SLC2A8, SLC30A5, SLC35B1, SLC35B2, SLC35D1, SLC39A14, SLC39A4, SLC39A7, SLC45A3, SLC4A2, SMAD7, SMARCD1, SMC2, SMCHD1, SMO, SMPD4, SNN, SNRPB2, SNX1, SNX8, SORD, SP1, SPG7, SPINT1, SPINT2, SPTLC2, SRP19, SRP9, SRSF9, SRXN1, SSH3, STAB1, STOML2, STX17, SUPV3L1, SUSD2, SUZ12, TAF12, TAF6, TBC1D20, TCN2, TCP11L1, TDP2, TEAD1, TEAD3, TENT5C, TERF2IP, TFCP2, TGFB1I1, TGFBR2, TGIF1, TGIF2, THRA, THRAP3, TIA1, TIE1, TIMM44, TINF2, TK1, TLE1, TMCO6, TMED5, TMED9, TMEM107, TMEM115, TMEM120B, TMEM128, TMEM218, TMEM229B, TMEM33, TMEM37, TMEM39A, TMEM41A, TMEM43, TMEM51, TMEM70, TMEM86B, TMEM97, TMEM9B, TMOD3, TMSB10, TMUB1, TMX2, TOMM40, TOMM40L, TOR1A, TOR1B, TOR2A, TPCN2, TPRKB, TRABD, TRADD, TRIM11, TRIP4, TRIP6, TROAP, TSFM, TSLIG3A, TSN, TSPAN33, TSPAN8, TTC17, TTC32, TTYH1, TXNRD2, TYRO3, U2AF2, UAP1, UBA7, UBE2D1, UBE2E1, UBE2J2, UBE2L3, UBE2M, UBL3, UBQLN4, UGDH, ULK3, UNC50, UNC93B1, UPF3B, URM1, USF1, USP10, USP20, USP53, VAMP1, VARS2, VAV2, VMA21, VTN, WARS1, WASHC3, WDR20, WDR54, WDR55, WDR5B, WDR6, WDR62, WDR7, WDR73, WDR74, WDR77, WDR81, WDR90, WFS1, WHAMM, WIPF1, WIPI1, WIZ, WNK4, WNT7B, WRNIP1, WTAP, WWC1, WWTR1, XAB2, XBP1, XIAP, XPA, XPC, XPNPEP1, XPNPEP3, XPO6, XPO7, XPR1, XRCC4, XRCC5, XYLB, YAF2, YAP1

Column: elife-27450-supp3.xlsx-Figure_5A_Gene_Lists-Genes_in_WallabyPlacenta_and_wallaby_mg_and_Mouse_mg
Genes (445): AAMDC, ABHD16A, ABLIM2, ABLIM3, ABRACL, ACP3, ACTN2, ADAM22, ADAMTS10, ADAMTS5, ADAMTSL3, ADCY3, ADCY5, ADGRA3, ADGRG1, ADGRL1, ADGRL2, AGO4, ALDH1A1, ALDH1L1, ALDH1L2, ANKRD2, ANO3, ANTKMT, AP5S1, APLP1, APOD, AQP5, ARG1, ARG2, ARHGAP20, ARHGAP35, ARHGEF37, ARHGEF4, ARNT2, ARSJ, ATG9B, ATP12A, AVIL, AWAT2, B3GAT2, B4GALNT1, B4GAT1, BBIP1, BBS1, BCAS1, BNIPL, BOLA2, BORCS7, BRAT1, BRINP3, BRK1, C1QTNF3, CACNB1, CADM3, CALML3, CARMIL3, CARNS1, CCAR2, CCDC174, CCL28, CELSR1, CELSR2, CERS4, CERS6, CFAP119, CFAP20, CFAP36, CHADL, CHMP3, CHP1, CHTOP, CLCA2, CLEC11A, CNTFR, COA3, COA4, COL17A1, COL5A3, COL8A1, COL9A2, COPG1, COPRS, COX6B2, CPED1, CPQ, CRACR2B, CSDC2, CSPG4, CTIF, CTNND2, CTXN1, CYB561A3, CYBA, CYGB, CYP4B1, CYSTM1, DACH1, DBP, DEF6, DENND2D, DENND6A, DENND6B, DNASE1L2, DND1, DNLZ, DOHH, DOK3, DPEP1, DPYD, DRC8, DXO, EFCAB14, EGFL8, EGR1, EIF3C, EMC1, EMC3, EMC4, EMC7, EMC8, EMC9, EMILIN2, ENDOV, ENTPD2, ESR1, ETV1, ETV4, EVA1B, EVA1C, EXOC3L2, F2, F8, FAM171A2, FAM204A, FAM222B, FAM227A, FAT2, FBXW9, FEZ1, FIBIN, FNDC4, FOSB, FOXJ1, FOXRED2, FOXS1, GALK1, GALNT16, GATB, GDF11, GDPD3, GEMIN2, GGCT, GGN, GJB1, GLCCI1, GLT8D2, GNG8, GP1BA, GPD1, GPSM1, GPT, GRIN3B, GTF3C2, GTPBP6, HACD2, HMCES, HNRNPDL, HYAL3, HYPK, ICAM5, IDNK, IL34, INKA1, INTS14, IRAK3, IRF5, IRS1, ITGA8, ITGB1BP2, ITGB7, ITPKA, JADE1, KANSL1, KANSL1L, KANSL2, KANSL3, KAT6A, KAT7, KAZN, KCNAB3, KCNK4, KCNK7, KCTD1, KDF1, KDM7A, KIF9, KLC3, KLHDC9, KLHL3, KLHL40, KLRG2, KMT2B, KMT2C, KMT2E, LACC1, LAG3, LAMTOR1, LDHD, LDLRAD4, LENEP, LHB, LMOD1, LRRC24, LRRC51, LRRC73, LRRTM2, LURAP1, LYSMD2, LYSMD4, MAGI2, MALSU1, MAP1A, MAP3K15, MAPK12, MAPT, ME3, MECOM, METRN, MFSD2B, MICOS10, MICU1, MICU2, MIEF1, MIEF2, MIEN1, MIMS2, MISP, MLXIPL, MMP19, MMP25, MOB1B, MPC1, MPLKIP, MRGBP, MTERF2, MTERF3, MTERF4, MTURN, MVB12A, MYBPH, MYOM1, MYPOP, NABP1, NAT14, NCBP3, NDUFAF5, NELFA, NELFE, NEMF, NEU2, NEU3, NFIX, NLGN3, NOCT, NOXO1, NPAS3, NR1D1, NR4A1, NRDE2, NREP, NSRP1, NTHL1, NTRK2, NTRK3, NUDT17, OARD1, ODAD4, PADI4, PALMD, PAQR6, PCDH17, PCDH19, PCNX4, PCSK4, PDE4C, PDZD4, PEX11G, PHYHIP, PKD1L3, PKP1, PLB1, PLEKHN1, PLEKHS1, PLIN4, PLPP2, PLPP3, PLPP5, PLXNA4, PMEL, PNISR, POMGNT2, PPFIA3, PPM1L, PPP1R18, PRADC1, PROSER1, PROSER2, PRR14L, PRR36, PRRC2C, PRXL2B, PSTPIP1, PTGER1, PTGER2, PTP4A3, PTPRN, PTPRZ1, RAB3A, RABL6, RAC3, RAD51D, RASEF, RASGRP1, RBP7, RBSN, RFLNA, RGCC, RGS11, RHBDL1, RHEBL1, RIBC1, RIN1, RITA1, RMDN3, RND1, RSPH9, RSRP1, RTCB, RYR2, S100A14, SARAF, SBSPON, SC5D, SCAF11, SCAF8, SCARF2, SCML2, SCN1B, SCN8A, SCX, SDCBP2, SDE2, SDHAF3, SEC31B, SEMA5A, SFN, SH3RF2, SHANK2, SHE, SIDT1, SIMC1, SLC16A2, SLC1A2, SLC22A1, SLC24A3, SLC35D4, SLC39A2, SLC8B1, SLX1B, SMDT1, SMG9, SMIM20, SMN1, SNX32, SOWAHB, SOX10, SPAG4, SPATA24, SPATA25, SPATA2L, SPC24, SPIRE2, SPOCK2, SPRYD7, SPSB4, SPTSSA, SSC5D, STAC3, STK36, STMN2, STRIP1, SULT1A1, SV2C, SYBU, SYCP3, SYNC, SYNE4, SYT12, SYTL1, SZRD1, SZT2, TAMM41, TANGO2, TBC1D30, TCAIM, TENM2, TENM4, TEPSIN, TFAP2A, TFAP2B, TIMM10B, TIMM21, TLL1, TMEM160, TMEM243, TMEM248, TMEM258, TMEM59L, TMEM94, TMOD4, TNFRSF25, TNS2, TPGS1, TRAPPC11, TRMT10B, TSR3, TTLL13, TTPA, TUBA8, TUBB4B, TVP23A, UBALD1, UBALD2, UBE2S, UFL1, UPRT, UQCC2, UQCC3, UTP25, VIT, VPS13A, VPS50, VWA7, WBP1L
